Paper: PMC6125392
Gene lists read by software from the paper's tables and supplementary files (Rummagene). Names were converted to human gene symbols, whatever the organism studied; row order is not kept.

Column: Table_6.XLS-Sheet1-Unnamed_1
Caption: spleens while there was no upregulation of Th17 genes (Figure 1E and Supplemental Tables **6**)  Click here for additional data file
Genes (19): CD28, HLA-DRA, IFNGR1, IL2, CD40, IL12B, IL18, IFNGR2, IL4R, IL2RA, IL12RB2, HLA-DRB1, IL12A, IL4, CD40LG, IL12RB1, IL18R1, IFNG, CD86

Column: Table_5.XLS-Sheet1-Supplemental_Table_5_List_of_the_165_genes_published_by_Datlinger_et_al_used_as_gene_set_to_compare_the_TCR_signaling_signature_in_GSEA
Caption: PBMCs from four non-HLA-A2 different donors (2 × 106 PBMCs iv, 24 h after 2.**5**)  Click here for additional data file
Genes (15): BCL7A, UBTF, MZB1, ZFP36L2, USP1, NKX3-1, SLBP, CEP70, PCNA, ADA, SRSF7, MYC, UHRF1, FADS1, CCNE2

Column: Table_5.XLS-Sheet1-Unnamed_1
Caption: PBMCs from four non-HLA-A2 different donors (2 × 106 PBMCs iv, 24 h after 2.**5**)  Click here for additional data file
Genes (14): GLUL, KLHDC3, UNG, GLRX, CARHSP1, IGFBP2, C21orf58, ERGIC1, MAP1A, CENPM, ESCO2, CENPV, FAM111B, PPP1R14B

Column: Table_5.XLS-Sheet1-Unnamed_2
Caption: PBMCs from four non-HLA-A2 different donors (2 × 106 PBMCs iv, 24 h after 2.**5**)  Click here for additional data file
Genes (16): MAP7D1, TSPAN7, FARSA, PMEPA1, C1orf21, BID, TCOF1, GYPC, SLC29A1, POLR1G, QPRT, SLC25A6, MID1IP1, CDCA7L, SKA3, EIF2B4

Column: Table_5.XLS-Sheet1-Unnamed_3
Caption: PBMCs from four non-HLA-A2 different donors (2 × 106 PBMCs iv, 24 h after 2.**5**)  Click here for additional data file
Genes (16): ARL4C, PGM2L1, KMT5B, PRDM8, RBMS1, NHERF1, ELF1, HOXA7, TMEM237, PPIA, SLC3A2, TAX1BP1, DKC1, ISG15, SYNGR2, TACC3

Column: Table_5.XLS-Sheet1-Unnamed_4
Caption: PBMCs from four non-HLA-A2 different donors (2 × 106 PBMCs iv, 24 h after 2.**5**)  Click here for additional data file
Genes (16): VMP1, IREB2, NDFIP1, ARF6, SH3BGRL3, AQP3, LCP2, FXYD2, DNAJC1, STT3B, LIMD2, EMP3, NAP1L1, SCN3A, CHD2, FGFR1OP2

Column: Table_5.XLS-Sheet1-Unnamed_5
Caption: PBMCs from four non-HLA-A2 different donors (2 × 106 PBMCs iv, 24 h after 2.**5**)  Click here for additional data file
Genes (16): TPM3, RAB8B, EDEM1, ZKSCAN1, JARID2, TAF1D, ASNS, ATP6V1B2, TOX, ARFGEF1, MAP2K3, PTPN11, SETX, EIF1, HLA-E, DIAPH1

Column: Table_5.XLS-Sheet1-Unnamed_6
Caption: PBMCs from four non-HLA-A2 different donors (2 × 106 PBMCs iv, 24 h after 2.**5**)  Click here for additional data file
Genes (14): SLTM, PHLDA1, MANF, CD2, USP15, PTPN6, ZC3HAV1, DUSP2, CCDC186, CD3D, YBX3, SLC7A5, N4BP2, RAP1A

Column: Table_5.XLS-Sheet1-Unnamed_7
Caption: PBMCs from four non-HLA-A2 different donors (2 × 106 PBMCs iv, 24 h after 2.**5**)  Click here for additional data file
Genes (16): ANKRD28, NAMPT, PTPN7, IER2, SDCBP, JMJD1C, PUDP, SEMA4D, PHF19, STK17B, HLA-B, TPT1, LPIN1, ANTXR2, MYB, EIF1B

Column: Table_5.XLS-Sheet1-Unnamed_8
Caption: PBMCs from four non-HLA-A2 different donors (2 × 106 PBMCs iv, 24 h after 2.**5**)  Click here for additional data file
Genes (15): ARAP2, WNK1, CD28, ITPRID2, BTG1, DDIT3, H3-3B, LAX1, OSBPL3, CLIC1, SECISBP2L, EEF1A1, BACH2, SLFN5, HIVEP3

Column: Table_5.XLS-Sheet1-Unnamed_9
Caption: PBMCs from four non-HLA-A2 different donors (2 × 106 PBMCs iv, 24 h after 2.**5**)  Click here for additional data file
Genes (14): ANXA1, H1-3, CLEC2B, PTPRC, IER3, GATA3, PTPRE, ZFP36L1, SCG2, SOX4, VIM, PKM, ATP2B1, SLA

Column: Table_5.XLS-Sheet1-Unnamed_10
Caption: PBMCs from four non-HLA-A2 different donors (2 × 106 PBMCs iv, 24 h after 2.**5**)  Click here for additional data file
Genes (5): HSP90B1, HSPA5, CD82, NCOR2, CD69
